Paper: PMC10865094
Gene lists read by software from the paper's tables and supplementary files (Rummagene). Names were converted to human gene symbols, whatever the organism studied; row order is not kept.

Column: DataSheet_1.docx-0-Co-occurring_mutations
Genes (7): KRAS, HRAS, NRAS, RB1, PTEN, TP53, LRP1B
